Paper: PMC10766366
Source: Rummagene, which extracts columns of genes from supplementary tables. Genes are given as human symbols even where the study used another organism, and not in the table's order.

Column: DataSheet1.docx-0-
Caption: Click here for additional data file
Genes (19): GTF3A, RAB5A, JUN, MAP1LC3A, GABARAPL1, GORASP1, VAMP3, IGF2R, RAB6A, PDCD6IP, STX5, RAB14, GOLGA2, LAMP1, TGOLN2, WDR5, EEA1, CD63, CDK5RAP2

Column: DataSheet1.docx-0-Marker_1
Caption: Click here for additional data file
Genes (6): SNAP23, EEA1, RHOB, GOLGA2, TGOLN2, RAB5A

Column: DataSheet1.docx-0-Reference_1
Caption: Click here for additional data file
Genes (18): STX3, VPS4A, TGOLN2, CD63, CHMP1A, RAB11FIP4, RAB6A, HSPA5, EGFR, RAB5A, EEA1, M6PR, IGF2R, GOLGA2, RAB9A, LAMP1, RAB27A, BICD1
